Paper: PMC9413683
Gene lists read by software from the paper's tables and supplementary files (Rummagene). Names were converted to human gene symbols, whatever the organism studied; row order is not kept.

Column: viruses-14-01715.nxml--Gene_ID
Caption: was assessed in groups using the ΔΔCT method. The data obtained are presented in **Table 3**  Fold difference in the expression of genes by qPCRXPO1XPO5XPO7NUP62NUP50NUP210TSG101VPS13AVPS13CVPS25WNT3TSC1TSC2TSC22D1
Genes (14): NUP210, NUP50, NUP62, TSC1, TSC2, TSC22D1, TSG101, VPS13A, VPS13C, VPS25, WNT3, XPO1, XPO5, XPO7
